Paper: PMC6103977 (part 1 of 3)
Source: Rummagene, which extracts columns of genes from supplementary tables. Genes are given as human symbols even where the study used another organism, and not in the table's order.

Column: 12864_2018_4982_MOESM3_ESM.xlsx-TableS4_Proteins_Netw_DOWN_S1_a-Unnamed_8
Caption: 1: Table S5. A complete list of the GO terms with a score ≥ 1.**3**  Functional analysis of proteins, transcripts, and miRNAs identified in oEVs. Contains: Table S0. Functional analysis (FA) of the 500 most abundant mRNA. Table S1. ToppCluster FA of mRNA. Table S2. FA of all proteins. Table S3. ToppCluster FA of proteins. Table S4. Network of proteins downregulated in S1_a; Table S5. Network of proteins upregulated in S1_bb’; Table S6. Network of proteins upregulated in S2_c; Table S7. Network of proteins upregulated in S3_d; Table S8. Network of proteins downregulated in S4_e; Table S9. Target gene and Pathways analysis of selected miRNA with differential expression and high abundance in EVs in Stage 1 and Stage 4; Table S10. Heatmap data representing 13 selected miRNAs and their associated pathways (XLSX 151 kb)
Genes (35): GPRC5C, A2M, PROM1, IQGAP2, MYH9, CPNE3, CAD, PYGL, DNAH5, ACO1, MVP, PROM2, PKHD1L1, USP9X, NUCLEOLIN, ENPP3, AHNAK, ATP2B2, SLC44A4, EPRS1, IQGAP1, UBA1, UBR4, USO1, SCAMP4, PPP1R16A, COPA, ANO6, ANPEP, MYO6, GSN, CLTC, ACE, CPD, DYNC1H1

Column: 12864_2018_4982_MOESM3_ESM.xlsx-TableS4_Proteins_Netw_DOWN_S1_a-Unnamed_12
Genes (36): ACO1, SLC44A4, PROM1, A2M, CLTC, EPRS1, NUCLEOLIN, CPD, USP9X, CPNE3, USO1, IQGAP1, DYNC1H1, DNAH5, ANPEP, PROM2, UBR4, ACE, PYGL, MYO6, MVP, SAA1, COPA, UBA1, GPRC5C, ENPP3, ANO6, AHNAK, ATP2B2, PPP1R16A, GSN, IQGAP2, CAD, SCAMP4, PKHD1L1, MYH9

Column: 12864_2018_4982_MOESM3_ESM.xlsx-TableS5_Proteins_Netw_UP_S1_bb-Unnamed_8; 12864_2018_4982_MOESM3_ESM.xlsx-TableS5_Proteins_Netw_UP_S1_bb-Unnamed_12
Genes (31): CLU, PSMA2, PFN1, ANXA6, RPS26, NARS1, CCT3, RPS5, HSPA5, EEF1A1, GLIPR2, HSPA8, IGLL1, GFPT1, SEC31A, VCP, RPS6, ENTPD2, SEC13, RPLP2, WDR1, RPL30, EHD1, UPK3BL1, SYNCRIP, RPLP0, CAPN1, EIF3D, HSPA6, PDCD6IP, AKR7A2

Column: 12864_2018_4982_MOESM3_ESM.xlsx-TableS6_Proteins_Netw_UP__S2_c-Unnamed_8
Genes (27): RPL14, FKBP4, DYNC1I2, DNPEP, PSMD5, RUVBL2, PRDX1, PGD, AK7, RPS10, SELENBP1, DARS1, RPS16, STXBP2, PHGDH, RPS3A, MME, TMC4, LDHC, CCT8, PDXK, RACK1, ALDH1A1, RPS3, NAPA, PSMA7, RUVBL1

Column: 12864_2018_4982_MOESM3_ESM.xlsx-TableS6_Proteins_Netw_UP__S2_c-Unnamed_12
Genes (29): DNPEP, TMC4, STXBP2, PHGDH, H2AC4, RPS3A, RACK1, RPL14, MME, RPS16, NAPA, PSMD5, PSMA7, RPS19, PGD, LDHC, RUVBL2, DARS1, CCT8, RUVBL1, SELENBP1, ALDH1A1, PRDX1, FKBP4, AK7, DYNC1I2, PDXK, RPS3, RPS10

Column: 12864_2018_4982_MOESM3_ESM.xlsx-TableS7_Proteins_Netw_UP__S3_d-Unnamed_8
Genes (19): FHL1, EIF4A2, HSPH1, HSP90B1, LRBA, EPHX2, ATIC, KPNB1, RPL21, PARK7, SEC14L3, DCXR, CAND1, PPIA, ALPL, RAC1, LLGL1, GNA11, ALDH16A1

Column: 12864_2018_4982_MOESM3_ESM.xlsx-TableS7_Proteins_Netw_UP__S3_d-Unnamed_12
Genes (20): PPIA, GNA11, FHL1, KPNB1, ALDH16A1, LRBA, EIF4A2, ATIC, RPL21, DCXR, EPHX2, SEC14L3, ALPL, LLGL1, HSP90B1, HSPH1, PARK7, CAND1, SAA1, RAC1

Column: 12864_2018_4982_MOESM3_ESM.xlsx-TableS8_Prot_Netw_DOWN__S4_e-Unnamed_8
Genes (31): RRAS, PSMC1, S100A10, MIF, APOA1, PDCD6, ARF1, PSMA1, P2RX2, CAP1, FGA, PSMB6, FGB, CAPZA1, PSMB1, RPL13, ALDOA, ARHGDIA, STX3, RPL24, LDHB, UBE2N, SOD1, RALA, CFL1, RPL10, PDCD10, RHOC, RAB1A, RPS13, PFKL

Column: 12864_2018_4982_MOESM3_ESM.xlsx-TableS8_Prot_Netw_DOWN__S4_e-Unnamed_12
Genes (31): PDCD10, MIF, FGB, EMC2, LDHB, P2RX2, RPL24, RAB1A, SOD1, FGA, ALDOA, PDCD6, PSMC1, RPL13, PFKL, RALA, CAPZA1, RHOC, RPS13, RRAS, CFL1, RPL10, PSMA1, S100A10, ARHGDIA, STX3, ARF1, CAP1, APOA1, UBE2N, PSMB1

Column: 12864_2018_4982_MOESM1_ESM.xlsx-Table_S0_All_transcripts-Unnamed_2
Caption: Transcripts derived from a total number of **1**  Proteomic and Transcriptomic data of oEVs content. Contains: Table S0. All transcripts data; Table S1. Differentially expressed transcripts (DET) S2 vs S1; Table S2. DET S3 vs S1; Table S3. DET S4 vs S1; Table S4. All DET (FDR 0.001); Table S5. Top 500 mRNA TPM; Table S6. All proteins MS data; Table S7. Differentially expressed proteins (DEP); Table S8. All proteins annotation; Table S9. Small ncRNA; Table S10. miRNA; Table S11. Overlap transcripts and proteins. (XLSX 7063 kb)
Genes (1422): HMGXB4, NELFCD, DYSF, TKFC, DGCR6, TRAF3IP3, SHLD1, C6orf136, SELENOO, MINDY1, MATN4, PGRMC2, PTGR1, NCR3LG1, INTS11, SLC46A2, CYTH3, PGAP6, ARL15, MEX3C, MICU3, CENPN, ZNF26, KIFBP, BOD1, DCPS, PLEKHD1, SLC71A2, DICER1, ASL, STAM, MTMR14, TMEM167A, ZNF786, CLCN3, LRRC59, EXOC6, C6orf163, DEGS1, HACD2, COX6B1, CADM1, AKNA, SPAG17, SELENON, MMACHC, CFAP107, MOB3A, VMP1, PGGHG, NELFA, IFTAP, FKBP11, AIFM2, MVB12B, PROCR, ADAP1, XIAP, MTERF3, ESRP1, TMED10, LGTN, ZNF418, PLPPR2, METTL21A, UTP14C, ETFRF1, CYP51A1, AKTIP, VPS50, NAA38, ABHD16A, CDK17, NCAPH, EEF1B2, FAM174A, TRDMT1, TSPO, CEP41, POR, SPECC1L, KAT5, HSD17B10, NEDD4, PDSS1, SMARCD2, CFH, TNFSF12, CMC4, RALGAPA1, ANKEF1, RPSA, TMBIM4, GDE1, DENND6B, KDM4B, B4GALT1, GPATCH11, FOXO1, CIP2A, ITM2C, NAA35, PRKAG2, RTEL1, TPP2, IFIT1, GPN2, CXCL12, APOBEC3B, MAPK7, MECOM, RTCA, RABEPK, SLC35C1, ILRUN, UBXN8, EVC2, HNRNPA1L2, TAF1B, TF, SLC71A1, CWC25, PPP6R1, ELMOD3, PPP2R3C, C2orf72, ZBTB18, PRKCSH, MSS51, EXOG, DCAF7, CDC23, NAAA, BECN1, CCL5, HYKK, RARRES2, SRPRA, CEACAM8, IKZF4, IFT27, NDUFA6, SPEF1, ATP2B4, MGAT1, ZNF12, MYBL2, NSMF, SIKE1, PRMT1, ORC4, NPRL2, CYTIP, TMEM204, TASP1, TAB3, TRMT10C, CYTH2, LINS1, PI4KB, CCDC191, QPCTL, DOCK1, SNAP25, BKGD, SRSF9, TMEM208, TRB, CKB, MRE11, CLASRP, EMC6, MEN1, CABCOCO1, CELF6, AGO1, HEY1, MTPAP, CSDE1, LNPK, EPM2A, COLGALT1, TOR1AIP1, IFT57, SELENOK, C19orf53, CCDC32, GGCT, TRMT1L, LTAP1, LAMTOR5, ABHD17B, TDP2, LARP4B, PGLYRP1, GAPDH, RAB5B, RANGRF, UTP3, CILP, GSDMD, LLPH, COQ8B, NIFK, MICU1, MICU2, MAPK9, PPIP5K2, C5orf24, PALD1, EIF6, BRCC3, JADE2, CDK20, POLD3, S1PR5, NDUFB3, HACD3, SKA2, ORC3, P3H2, RCAN2, NOB1, PLPP2, CSRNP1, IRAK2, CDHR4, FAM107B, C12orf43, ST3GAL6, EPCAM, LUC7L3, C7orf25, RPS6KB1, HNRNPK, BAAT, SEC14L6, MTARC2, RBM5, MECR, SARNP, LRP5, D2HGDH, ORC5, UBXN6, TRAFD1, GSDMA, BLOC1S4, PRSS8, POLR2J2, ACSM1, ZNF415, MTRR, TOGARAM2, SMAP2, RMDN1, HMOX1, HOXB8, MAPK1IP1L, GAS2, ITGA3, NAPRT, SEC11A, GRK5, OTULIN, PDIA3, ATP6V0E1, MINK1, GCN1, POC1A, ADAT2, HAUS7, POM121, ZNF845, ARHGEF11, MCAT, G3BP1, NABP1, KRIT1, CRACR2B, ALG13, FNDC4, NHERF2, CEP85, MRPL55, USF3, PTP4A3, UBALD1, ZNF134, PLEKHO2, RPF1, ACOT13, RAP1GDS1, C1orf198, ZBTB21, TNS2, TMX1, CDK12, ZNF782, ESRP2, CFAP44, RELT, SOWAHA, ATR, ATF6B, MINDY4, ACER3, PSMB8, ELP1, MICAL2, SYNM, TONSL, EXOSC6, KMT5C, SLC16A13, MTERF2, GADD45GIP1, THBS1, GPANK1, PPP1R37, FAM114A1, PHAX, CEP83, TMEM237, NEMF, NRDC, MAPK1, EDC3, CRAMP1, ZNF773, ACTRT3, TMX3, TRMT10A, LRRC14, MMGT1, JCAD, WASHC4, ZBTB8A, AGO4, MTFR1L, ROCK2, MACF1, KDM4A, WDR46, SEPHS2, SARAF, AKR7A3, BRIX1, STK26, NUPR2, UBXN4, AGT, NSD1, C19orf25, CYP4F3, TXNDC17, FN1, TRIM4, SGO2, MORF4L2, C5orf34, DNAAF5, NDUFB4, CDK16, SH3RF2, COA3, SLC35A2, MANF, MESP2, PPP1R42, CREB1, HACD4, RSPH1, SAXO2, PCSK5, MTAP, PCGF2, TG, C15orf40, OSTC, SIK2, PXYLP1, NUDT14, GMNN, H2BC15, LRRIQ3, ST3GAL3, KLF11, MYCL, MAVS, TRAPPC10, CFAP58, TPRA1, NAA30, SCAF8, ETAA1, CEP120, IGFLR1, ATXN3, AKR1C1, ECI1, CUX1, PLEKHG7, C11orf71, SRSF6, FDX2, TMEM185B, DTD1, CHMP1A, SCP2, ZKSCAN7, BHLHE41, INTS6L, UROS, SNX18, INO80B, METTL17, CERS4, SIGMAR1, SCAF4, SPMIP6, TUT1, MPEG1, NBL1, HARS2, EIF4H, DRC3, ARFGEF1, SKIC2, CIAO1, COQ2, IFNLR1, RHOA, NLN, ALG10B, FKBP1B, CALCOCO2, CTU1, TIMM23, TMEM150A, NECTIN4, DENND6A, TWF1, PBRM1, STEEP1, KDM8, ZPR1, CYP2D6, TMBIM1, ADGRG1, DCAF6, RSL24D1, AIMP2, RLIM, MTCL1, DDX39A, PTCD3, MVB12A, EZR, CRCP, ADGRF5, TRIP12, FCGR1A, TADA1, HAVCR2, CFAP65, CNTRL, VWA5A, TNS1, FAM110A, ZNF160, WASHC3, L3MBTL1, JMJD6, RCAN1, U2SURP, SLC6A15, ORC2, ZSCAN12, TMA7, LRRC9, RASA3, FAM234B, MDP1, SF3B6, NCAPG2, RPF2, MAP3K19, KDM5B, LIMS1, UBE2V2, PLIN3, XDH, MYOF, ORC6, PNPLA2, KANK3, KAT7, SOWAHB, RCAN3, NAA40, PTPRR, MSL3, SULT1C2, LZTS2, CLIC4, ZDHHC8, SAT2, FKBP10, RPRD1A, JADE1, GAR1, ADGRG6, KAT8, HECW1, AKR1E2, WASHC5, PPID, UBA7, ZNF709, SHTN1, SKP1, NALF2, CFD, ANXA7, FHIP2B, STING1, BCAM, MED17, P3H3, CARNS1, ZMYM4, ZNF830, STN1, SRSF7, HINFP, KLF10, NEMP2, SLC37A4, TMX2, NT5C, STRIP1, MAGED4, MTERF1, BLVRA, ABRAXAS1, ASAP3, WIPI1, PTPN11, EDA, RIDA, INO80, RFX7, KNL1, SLX4, ARID4A, ANXA8, SOX9, CDC7, GPN3, PPP4R3B, PI3, PPOX, SLC60A1, PAN2, AKAP17A, SEPTIN7, ERP44, VCPKMT, DAP3, NSA2, SPART, CFDP1, NDUFB2, PRIMPOL, GRK3, SLC44A3, PLPP1, NAXD, PRKCB, ZNF471, ZNF835, UQCC1, NDUFA13, EEF1AKMT1, ERI3, GIGYF2, MOB4, SLC35G1, GSTA1, PEX2, NDUFB10, METAP1D, MTARC1, SERPINB1, CFB, NABP2, ZNF280B, CAPN15, ZKSCAN8, HSP90AA1, EIF1, SRSF4, EIF3H, WLS, MEPCE, SLC2A12, C11orf16, MED22, IGFBP3, PRELID3A, WDR91, SNU13, PEMT, TMEM217, CFAP57, PGAP3, KAT6B, SHFL, DNAJC27, IL6, CDK13, KDM2A, DOLK, PRMT5, CRACR2A, ZNF790, CD55, KIF13A, CPQ, GSDMB, RSL1D1, ERI1, LPCAT4, CNEP1R1, ZNF549, ETV6, ZNF48, MUC5AC, BHLHE40, DRC11, NAA16, RBFOX3, MAN2B1, MLST8, DIABLO, RIPOR2, S1PR2, P2RX6, PHB2, NKX1-1, VKORC1L1, PLIN2, UQCR10, TRIM44, WDR77, EMC4, NADK2, GUCY1B1, ACSL4, AGMO, TRNAU1AP, ZNF875, EIF4G1, HNRNPAB, URGCP, NR2C2AP, ALAS1, SNRNP35, JADE3, MAGIX, UCHL5, PYM1, ATXN7L1, SCAND3, DCAF5, PPDPFL, UTS2B, TENM4, ECHDC1, RUNDC3B, FKBP9, CD302, CARF, NAA10, SOWAHC, BLOC1S6, TENT4A, EIF3A, CENPI, UQCR11, KIF20B, SUGP1, MOB1A, EIF3D, GATD3, CFAP221, DCAF10, TMEM184C, SDR42E1, GPAT4, RLIG1, MCUR1, KDSR, ZRANB3, MYCBP, BASP1, NOP16, NDUFC1, NSG1, NDUFA5, NSD2, MIEF1, F11R, NHP2, TMEM171, GNS, MBOAT2, ACAP3, TARS2, TMEM94, ZFAND4, SAT1, ATL2, SPC24, ZNF235, HNRNPLL, TADA2A, PRRC2A, EMC2, SUN3, GHDC, ZCRB1, LONP1, ANO9, BZW1, ATP6V1A, PRMT6, MRPS25, CFAP46, PTPA, CFAP73, TMSB4X, NT5C3A, EVA1B, MICAL1, MOB1B, AZGP1, DMTN, BORCS8, BST2, RASSF9, PLEKHM3, PIBF1, CASTOR1, CHAMP1, RSKR, UFD1, KDM6A, VPS72, MRPS18A, ACAP1, DELE1, KDM7A, RAD51D, DRAM2, SLF1, KLHL42, JMJD8, BEX1, MAP3K5, CTSA, PPP6R3, AGO2, PRUNE1, FAM234A, TPRG1L, PPARD, KLHL41, SRSF11, PRKN, SPCS3, RWDD4, P3H1, PLPP6, S100A6, SOCS3, PARL, MINDY2, IKBIP, PSMB9, UBXN7, TAB1, SERPING1, ARMH4, TAPBPL, CERS2, ATP6V1F, MIGA2, ARHGEF26, BIRC2, CERCAM, ZFAND6, ACSL1, C7orf57, TRIM39, EIF3I, GYG1, ECI2, TNXB, ARHGEF25, ANKRD49, ABCA1, ZNF365, TECR, KIF5A, PLPP7, H2BC12, FKBP3, TWF2, SHPK, GPRASP1, SLC35E2B, ZC2HC1C, FUNDC2, N4BP2, MICAL3, PAAF1, CFAP36, KAT2B, AHCYL2, AJUBA, MPZL1, BLOC1S5, ERGIC3, IP6K2, JKAMP, KDM3A, JHY, LZTS3, ASAP2, ZNF426, C18orf21, MATK, RNF115, IRF9, PLPP3, CD96, LMNTD1, CFAP141, CTTNBP2, RBFOX2, THRB, CMTR2, HGH1, NDUFA12, MTERF4, ZNF654, AKT1, ZNF627, RNF216, DROSHA, WRAP53, HSPA9, MED27, SCNN1G, AIFM1, PVR, MCRIP1, TICAM1, MFSD2A, DXO, PLIN1, VCAN, RNPEP, KMT5B, SLC5A1, TFIP11, TRMT13, PTCD1, HNRNPM, AGAP3, HMGXB3, GLE1, NAA50, FAM120A, CEP112, UBXN1, CAPNS1, CFAP53, SLC8B1, PCNX1, SYNRG, CZIB, BOD1L1, NOD2, TMX4, SEC23B, GPN1, LGALS8, KBTBD7, SLC25A51, IFT22, DNAJC30, METTL16, PCNX3, MEST, CDK14, STK24, INO80E, PRMT2, SUGP2, ZNF474, IRAK4, GLYR1, PRELID1, CENATAC, FBXL19, SUPT20H, EIF3E, NR2F2, ADPGK, UBXN10, HNRNPUL2, FHIP1B, ANO1, RABGEF1, GRIP1, APOBR, UBTF, C19orf12, DNMT1, UIMC1, SLC25A53, RSPH4A, HNRNPUL1, QNG1, RACK1, ADGRL1, HAUS2, TCP11X2, SELENOM, CCSER2, KRTCAP2, TBCEL, CNOT9, GUCY1A1, PTK2B, ZDHHC5, ABHD17C, CNIH4, PTDSS1, CELF1, ANO10, UBE3D, NELFE, ADGRA1, C1orf141, IRF1, RPS4X, PPT1, DPH5, MTG2, UBE2J1, ZSCAN16, KMT2C, LPAR2, HNRNPH3, MTFP1, SERINC2, PYURF, DPH6, SLC9C2, FAM120B, NEURL1, MSMO1, ISCA2, PPIP5K1, TBC1D31, SELENOT, ZNF322, NOP58, EID3, AGFG1, PIGY, PRR5L, HSP90AB1, BDH2, HNRNPH2, CCSER1, WDR83, UBALD2, SLC27A1, NSD3, SRSF5, BORCS5, BUD23, PSMD8, PLSCR2, SFTA2, EPHX3, C14orf132, P4HTM, MS4A8, SREK1, DDA1, TSPAN7, ZBTB49, ZNF112, JOSD2, MARCHF8, NIPAL2, TMBIM6, NAA15, ARHGEF12, MPC1, DUSP1, FURIN, CELA1, SPICE1, SCD, F7, CDK18, SPECC1, PSME3IP1, CXCL3, NAT14, C5AR1, SLC75A1, NAV1, GSTM4, CENPC, TIPE1, RNF213, CCP110, HSPD1, HTRA1, CCHCR1, CTPS1, NOP14, EML1, CFAP100, VPS35L, ZNF764, DZIP1L, SMC4, RAB29, PSENEN, TOGARAM1, DEF8, PDCD5, ZNF606, KYAT3, CASTOR2, TAP2, PCDH11Y, NELFB, YY1AP1, PI4KA, ARHGAP44, NCEH1, LRRC41, KMT2E, NDUFB9, CLPB, BAG6, POLR2F, MIEF2, MOB3C, PTGR3, CDC45, H3-3B, COX20, ATP6V1D, CFAP45, TPT1, NT5C3B, CPSF4, PDHA1, MPRIP, VAMP8, CYBB, ARFGAP2, RAD51B, HNRNPH1, NQO1, DAW1, NME9, SUN2, SLC15A2, DHX58, MFAP5, CYB5A, PPP4R3A, GPX4, DUS2, COPS9, STMP1, SLC25A24, ZCCHC14, SLC16A2, ACVR2A, EHMT2, CCDC7, PRIM2, PPFIBP2, METTL15, RBSN, MED7, JDP2, PCBP1, UQCRFS1, NOP10, TRABD, CTDNEP1, ST8SIA5, IP6K1, MAK16, TCAF2, UTP4, NUP58, SELENOW, KMT2A, MCU, RPL35, SARS2, SPAST, NFKBIZ, MAPK3, F2RL2, PLAAT3, TSPAN17, HNRNPA0, NOPCHAP1, EEF2, ADGRV1, DORIP1, SNX33, CHORDC1, DRC7, CPTP, TMEM170A, CCNA2, DST, RPS6KA5, RUBCN, PLPP5, CWC27, SNRNP70, CD247, DRAM1, RTL8C, DSTYK, PPARA, SLC44A4, NUB1, TACO1, SYNC, C2CD2L, CFAP70, UPK3BL1, NDUFA3, IFFO1, PRMT9, LEPROT, NSMCE3, MEA1, SC5D, MROH1, HAX1, RRP1, PHYKPL, TBCB, C6orf120, HECW2, ERICH6, CFAP43, HNRNPA2B1, MYO18A, ASAP1, ABL2, DYNLT1, PLA2G10, AGGF1, CATSPERD, CDK2AP2, ALYREF, SFSWAP, CEP15, TCF7L2, C1orf174, CYBC1, ERO1B, ZSCAN26, FBXL2, AP1S1, YBX3, EMC9, TADA3, KMT5A, C1orf116, CALM2, KAT6A, ZNF577, CFAP95, FOXS1, ZSCAN31, ZNF85, SEC62, UBXN2A, CDK19, PRDX6, ST6GAL1, ZNF354B, GSAP, ACSS1, HNRNPDL, HLA-DMA, MOB3B, TECPR1, NME4, POMK, EXOSC4, MAPK8, WAPL, SRSF3, ZNF619, MPC2, PMEPA1, C1orf52, SUMO3, VASN, SNRNP40, GPATCH1, ICE2, SNRNP27, SHISA5, AGFG2, FCF1, PCED1A, MPZL2, BZW2, HSPA13, TRMT44, ADGRD2, SGSM3, CEP89, TAB2, SNRNP200, ZNF14, CIMIP5, SMNDC1, PCED1B, SVBP, MRPL17, MARF1, ARHGEF28, DCAF12, RAB2A, ZNF75D, KDM1B, CELF4, FOXRED1, SRRT, SUCLA2, KANK2, SRSF1, PTK2, NACC2, SNUPN, APOL1, GUF1, RAB4A, LGALSL, JCHAIN, TRAPPC12, ZNF385C, ST3GAL2, TCAF1, NDUFAF2, UBA3, NPC2, HNRNPC, TANGO6, DENND5A, AK9, UGGT1, HDHD5, PRR15L, TRIM13, DNAAF8, SLC4A4, RNASE1, ADGRB2, HNRNPA3, ARFGEF3, CLBA1, ITGB2, ZFP69, ATP6V1G1, TYRP1, ST3GAL1, GGACT, NDUFAB1, ZFAND5, NOP56, GYPC, ELOC, ZBTB43, TMEM255A, REX1BD, SNRPA, SCARB1, MED24, NXPE3, CEP95, ELOA, PAMR1, DCAF11, NACC1, DNAJC2, SULT1A1, ZNF420, HNRNPF, PUM3, CIBAR1, RABL2A, SKAP2, SH3RF3, MSL2, ALDH1A1, PTRH2, HAUS1, SDHAF3, NRF1, EMC3, CAMSAP2, NDC1, MYO1C, ESYT1, MRPL57, SLC1A5, RNF34, PTGR2, SNRPC, CFAP299, ZNF106, TRAP, WDR45B, IMP3, TAF1D, TENM1, ANK2, PPCDC, NAPEPLD, TOR1AIP2, CSTPP1, QTRT2, KLHL40, DESI1, CYP2B6, TUBB, EIF3G, HACD1, SWAP70, LMF1, LCLAT1, ADGRF1, PLOD1, MBOAT7, EEF1AKMT2, VARS2, PTGER1, SOWAHD, GGT7, GRK2, SGF29, LRP4, GPATCH4, DEPTOR, RSRC1, PRRT1, PHLPP2, PRICKLE3, SRSF2, ACSBG1, C8orf33, ZSCAN21, CERS5, TNFSF9, MFN2, FAM241A, DYRK1A, RNPEPL1, TRMT10B, MACROD1, PTBP1, ARHGAP35, POFUT2, FAR1, FAN1, SLC1A4, MSRB1, RSPH14, CFAP52, ANO6, AP2B1, USO1, MEFV, STRADA, TRA2B, CYB561A3, CPE, MYG1, CHMP1B, KDM2B, WRAP73, AMER1, ADGRA3, VAMP7, LPAR3, ELOB

Column: 12864_2018_4982_MOESM1_ESM.xlsx-Table_S1_DET_S2_vs_S1-Unnamed_1
Genes (458): IGDCC4, CSTB, WDR33, CHD8, PRMT5, USP24, PTPRU, ZNF646, EVL, RIC3, CSDC2, MRPL45, LARP1, CDK7, HEBP2, KMT2A, SLC27A1, ZC3H18, SWSAP1, NONO, MYH9, VPS53, FRY, MBOAT2, SVIL, PRR12, IGFBP6, XRN1, KANSL1, XDH, SSR4, SMIM7, RAI1, TSPAN17, RASAL1, TMED7, LRCOL1, PPM1F, MAP3K15, MTMR3, KIFC3, CGREF1, NFKB1, ZBTB4, PPP2R2C, CCN1, ZNF445, SRCAP, PRRC2C, SERINC2, NISCH, POLE, LRP1, FZD8, COA4, CLUH, ERCC2, HECTD4, TPCN2, ARID1A, STK16, KGD4, SIN3A, ABRACL, SF3B3, CRABP1, CDK13, ITSN2, E2F3, ISYNA1, DISC1, SEC11A, PPRC1, KIAA1191, RBM25, CAMSAP3, CEP83, PRPF8, CASKIN2, TLE3, BMS1, LRIG1, TJP1, TPD52L1, CREBBP, USP19, PHF2, FAM174B, ABCF3, CNRIP1, ASXL1, MYRF, HUWE1, CGN, FAM162A, REXO1, DTX4, RAP1GAP, ZCCHC18, CDC42EP1, ETV4, TANGO6, ECE1, SETD1A, REN, ANKS6, SPEN, EHMT2, PTPN13, FZD10, MYL5, MAP3K14, KANSL3, IQCK, NDUFS5, SYNE2, GIGYF1, GPX3, URB1, EIF4G1, CDC42BPB, C3, EIF2S2, ST6GALNAC2, FRAS1, MED12, UBE2O, YIPF5, NOP2, KRCC1, CD44, SPARCL1, LAMTOR1, CTR9, MTHFS, FBXO31, DHX8, ICE1, ARHGDIB, ATG2A, TNS2, NKPD1, ANKRD52, TTC28, NFKB2, TMEM265, TIMP2, CAMTA1, IQCH, MYBBP1A, CCDC43, ELMO2, SUMO2, AMOTL2, UQCRB, CRTAP, CDO1, DDX51, TIMP3, PRICKLE1, PCIF1, PIGZ, SSH3, HOMER2, SLC25A5, CEP95, PIK3C2B, POLRMT, POGZ, AJUBA, MSX1, DNMT1, PLEKHH3, ERP29, CX3CL1, ERP44, ARID5B, DLL1, PGM1, DOCK9, YIPF3, COL15A1, TBX3, DHRS4, CFAP36, FCSK, KDELR3, BAG1, AKAP8L, SCN9A, NRDE2, ABTB1, CYFIP1, ZNF274, ATRNL1, ADAMTS15, BCL6, S100A12, PPP1R13B, IFI6, ULK1, SPARC, SMAD6, PMPCB, MILR1, SEC61B, MCF2L2, TCEA3, EFNB1, CCNB1, MYSM1, FAM161A, CORO2B, RNF216, MAU2, COPS9, MNT, ATP23, SMARCA2, SPRY4, PIGR, NELL2, ARPC3, WWP2, ZNF142, EPHB4, SLC25A3, ZNF608, IRS2, RABAC1, ZNF592, MDN1, HMG20B, MIDN, PPIB, RARRES1, COX17, KDM5B, ZNF213, CTPS1, BAZ1B, KDR, PUM1, CCDC60, LIG1, DCAF1, HINT1, AZI2, U2SURP, JUN, OBSL1, PTDSS1, ITPR3, ZNF292, SDHAF4, GRP, LRRC28, SLK, HSPG2, RRP12, CD63, SLC25A10, CAPN7, MIDEAS, SOX15, TNRC18, SLC4A7, NTAN1, HSPA1A, PLA2G4D, ATP5MG, IPO9, CUL9, SON, MLH1, FCGBP, ALS2CL, KDM2A, KDM6B, HAUS5, MYCBP2, IL1R1, TNS3, GIGYF2, ARFGAP3, MEA1, ZSWIM8, TLN1, GORASP1, MYO18A, FBXO9, GAS6, PNPLA6, RBM26, GTPBP4, VAMP3, PTCH1, FPGS, ACSM3, JAG1, SAP18, ALDH1A3, WNK4, TJP2, SBNO2, B2M, GPR137B, ARHGEF3, MRPL50, TAF1C, BOC, RSRP1, POC1A, HDAC7, KLC1, FLNA, POP7, UNK, P2RX2, PHIP, ZNF408, PLTP, LAMA5, SPRY2, ZWILCH, MTURN, CTTNBP2, SMCHD1, FZR1, SNAPC4, PLXNB2, AGRN, EHMT1, DYNLT3, CAD, PDE6D, PPA1, MED16, SCAF1, PROSER2, RPL19, HECTD3, SMKR1, F3, TRANK1, GTF3C1, TCOF1, EDC4, TRIM47, FST, DBI, VEGFA, CSF1, PODN, ERBB2, NOTCH3, PRELID3B, RCC1L, ZMYM3, MUL1, VPS13B, THOC7, KDM3B, BIRC5, SARDH, CPSF1, MTHFD1, FKBP11, ANKRD28, TCF3, EHD2, SUPT16H, TANC1, RIPK4, KNSTRN, ETV5, TYRO3, MAN2C1, PLEKHG3, PAN2, FOLR3, OSBPL3, KMT2B, UFC1, GTF2I, JADE2, MAST4, PRRC2A, CCT3, GAS1, MEGF6, POLR3A, SUFU, EML4, KCNQ4, ZC3H7B, PML, EPS8L1, SDF2L1, MYC, EZH1, TRRAP, GPR153, POLR1A, HERC2, WDFY3, ZFC3H1, JMJD1C, DNAAF5, COL7A1, DYNLT2B, MYRFL, RCN1, UQCRFS1, PITRM1, UBAC2, SIN3B, RNASEH2A, MAP1S, DHX16, SACK1H, S100A14, HCFC1, CARD10, MRPL53, PTGER1, WWC1, CA2, RNASE12, SMARCC2, ASCC3, POM121C, RBM5, NDUFA12, SMIM14, PTPN23, DCTN1, UTP25, VARS1, EMC3, SARAF, WTIP, TMED3, PWP2, UTP20, PDS5A, SDF4, RIPOR1, USP20, SNRNP200, GPAM, RERE, BCL9L, DNAJC13, PBRM1, SMG1, UQCRH, ENPP5

Column: 12864_2018_4982_MOESM1_ESM.xlsx-Table_S1_DET_S2_vs_S1-Unnamed_2
Genes (51): POC1A, CSDE1, EMC3, KDM5B, PRMT5, CDK13, POM121, PLA2G10, SERINC2, MEA1, RNF216, CTTNBP2, AJUBA, COPS9, TF, TANGO6, ARHGEF11, SEC11A, PTCD1, MYO18A, RBM5, ERP44, CEP83, UQCRFS1, XDH, EHMT2, FKBP11, U2SURP, TSPAN17, PBRM1, JADE2, PAN2, ZNF365, PTDSS1, SNRNP200, EIF4G1, C18orf21, CFAP36, PTGER1, KDM2A, SLC27A1, SARAF, CEP95, DNMT1, TNS2, NDUFA12, CTPS1, KMT2A, DNAAF5, PRRC2A, GIGYF2

Column: 12864_2018_4982_MOESM1_ESM.xlsx-Table_S1_DET_S2_vs_S1-Unnamed_6
Genes (480): EPHB4, MYO18A, ZNF445, SDHAF4, F3, EIF4G1, CARD10, S100A12, LRIG1, AP3S1, SCN9A, TMED7, CSF1, ZCCHC18, WDR33, ACAD10, POLRMT, KMT2A, KANSL3, KGD4, OSBPL3, DTX4, CRTAP, ANKS6, ARFGAP3, IQCK, PHIP, ASCC3, NDUFA12, POLE, ALDH1A3, CTPS1, RNASEH2A, FCSK, LAMA5, ADAMTS15, CTTNBP2, COPS9, ABTB1, FAM162A, SUMO2, PCIF1, RASAL1, CEP95, SPRY2, RNF216, MIDN, SF3B3, SRCAP, PTPN23, THOC7, RAI1, UFC1, EML4, XRN1, SON, CORO2B, COX17, NTAN1, NOTCH3, PLTP, TSPAN17, CGREF1, SLC4A7, RBM5, PPA1, PRR12, MTHFD1, CA2, IGDCC4, CHD8, FPGS, CFAP36, ZC3H18, JAG1, OBSL1, FRY, PBRM1, KMT2B, MYL5, COA4, RERE, SUFU, LAMTOR1, IL1R1, PRRC2C, MIDEAS, TCOF1, YIPF5, HERC2, PDS5A, ETV5, PRPF8, MRPL53, ZNF213, COL7A1, CDK13, CTR9, CAD, CLUH, CCN1, LIG1, PRMT5, NONO, POLR3A, NELL2, SLC27A1, MYSM1, PUM1, SPRY4, TBX3, ARPC3, TJP1, SERINC2, JMJD1C, SLC25A5, PLXNB2, TIMP3, MAU2, SPARC, MYBBP1A, ARID1A, KNSTRN, GPAM, CRABP1, RBM26, CDC42EP1, UQCRH, SCAF1, DHRS4, SIN3A, CGN, SMKR1, PPP1R13B, BCL6, SMARCA2, B2M, JUN, DBI, ZMYM3, KDM3B, KDR, TLN1, PAN2, ZNF292, FAM151A, MYRFL, CUL9, PIGZ, ZNF142, PPIB, TAF1C, PTDSS1, PGM1, RPL19, ZBTB4, SWSAP1, ZC3H7B, TMEM265, FZD3, SDF2L1, XDH, DHX8, U2SURP, FOLR3, MEA1, PDE6D, GAS1, YIPF3, EDC4, KRCC1, PITRM1, TGIF2-RAB5IF, HSPA1A, GAS6, WWC1, CAPN7, RABAC1, ADAMTSL1, FCGBP, LRP1, UQCRFS1, HSPG2, GTF2I, EVL, PLEKHG3, VPS53, KDM6B, SMCHD1, PLEKHH3, CFH, UQCRB, DLL1, CYFIP1, NFKB1, GORASP1, KIAA1191, MLH1, ATRNL1, TANGO6, HEBP2, LRRC28, PLA2G10, PRELID3B, EIF2S2, DDX51, ZSWIM8, MAP1S, SNRPG, CDK7, FLNA, ERP44, AKAP8L, CAMSAP3, FAM174B, SLC25A10, IGBP1, RBM25, KDM5B, C3, RSRP1, ECE1, KANSL1, SLC25A3, IFI6, UTP25, PRICKLE1, ARID5B, ANKRD52, WASHC2A, MUL1, SETD1A, ICE1, PML, SEC11A, CCDC60, ANKRD26, E2F3, CAMTA1, ERBB2, ANKRD28, HECTD3, KIF20B, ITSN2, BMS1, PODN, SMAD6, EHD2, CCNB1, DNMT1, ABCF3, PLA2G4D, LAMA2, SMIM14, SMIM7, RRP12, UBE2O, GIGYF2, ACSM3, STK16, RAP1GAP, REN, SNAPC4, PTGER1, RARRES1, MYH9, HUWE1, PTPRU, HECW1, MED16, NFKB2, GTPBP4, MEGF6, HOMER2, BACC1, GPR137B, WDFY3, SNRNP200, RIPK4, ITPR3, PNPLA6, PHF2, TCEA3, MAST4, MTHFS, CDC42BPB, TMED3, NOP2, LYZ, MSX1, MED12, USP20, AJUBA, ZNF646, GPR153, ZNF592, C18orf21, CD44, SMARCC2, SBNO2, P2RX2, MYRF, POGZ, MAP3K14, SOX15, ZNF408, FZD8, ELMO2, SDF4, PTCD1, FAM161A, MNT, GPX3, PPM1F, BIRC5, MDN1, ARHGEF3, DNAAF5, ISYNA1, MAN2C1, EZH1, MRPL45, ENPP5, ZFC3H1, USP24, ERCC2, CPSF1, ABRACL, SAP18, GIGYF1, LRCOL1, URB1, SARAF, POP7, MBOAT2, MYC, DHX16, FRAS1, DNAJC13, ARHGEF11, UTP20, TANC1, CASKIN2, POC1A, KCNQ4, FBXO9, SSH3, PPRC1, TNS2, HINT1, DOCK9, SYNE2, FKBP11, ALS2CL, MAP3K15, SIN3B, PIK3C2B, GTF3C1, MRPL50, IQCH, S100A14, SPEN, TJP2, HDAC7, ATP5MG, SSR4, RNASE12, SLK, MTMR3, CDO1, PIGR, ST6GALNAC2, HECTD4, TIMP2, RCC1L, WTIP, VPS13B, MYCBP2, FBXO31, RIPOR1, PPP2R2C, CEP83, NKPD1, WNK4, TNS3, SEC61B, CCDC43, CCT3, JADE2, VARS1, SACK1H, ZNF608, VAMP3, PROSER2, BAG1, SVIL, AZI2, FZD10, ETV4, KDM2A, TLE3, PTCH1, LARP1, TCF3, HMG20B, SMG1, CNRIP1, ULK1, DCTN1, WWP2, TRRAP, BOC, TTC28, CREBBP, TYRO3, ATP23, ASXL1, RCN1, RIC3, PI3, EPS8L1, CSTB, TNRC18, GRP, CD63, FST, EHMT2, CX3CL1, POLR1A, TPD52L1, POM121C, BCL9L, EMC3, DYNLT2B, TPCN2, IRS2, IPO9, KLC1, DISC1, BAZ1B, REXO1, DCAF1, USP19, PRRC2A, MILR1, EHMT1, KIFC3, ZWILCH, NRDE2, EFNB1, HAUS5, VEGFA, ATG2A, PWP2, ZNF274, TRANK1, ZNF365, MTURN, AMOTL2, HCFC1, CSDC2, DYNLT3, AGRN, COL15A1, PMPCB, NISCH, FZR1, NDUFS5, IGFBP6, MCF2L2, SUPT16H, UNK, SPARCL1, KDELR3, ARHGDIB, UBAC2, ERP29, PTPN13, SARDH, TRIM47

Column: 12864_2018_4982_MOESM1_ESM.xlsx-Table_2_DET_S3_vs_S1-Unnamed_1
Genes (235): SDF4, SPATA18, TBC1D2B, LGALS4, ABCF3, VAMP3, EPS8L1, RABAC1, PEG10, EZH1, FBXO31, NEURL1B, FAM161A, ETV5, RIPK4, ENPP5, ZNF274, PTGER1, TANGO6, PAN2, UAP1L1, PUM1, SNX24, RAI1, SMARCA2, LRP1, SMKR1, DDX51, VPS53, RCC1L, WNK4, SPRY4, TNFRSF18, MBOAT2, IGFBP3, ARHGDIB, HOMER2, A4GALT, FBN1, ITPR3, DNAJC13, SCN9A, LIX1, SF3B3, TNRC18, KIFC3, KLC1, NFKB2, MAN2C1, FAM174B, TMT1A, ANKS6, PPP1R13B, GIGYF1, ACSM3, CRABP1, ATP7A, SMIM14, JAK3, NOP2, RALB, ASXL1, PI3, SLC60A1, ZNF408, CPSF1, SOX10, TLE3, PEBP4, POLRMT, ALS2CL, SCD, PLTP, KDR, MAP3K15, KGD4, PTPN13, DCAF1, CCNB1, CSDC2, GART, ALPK3, AMOTL2, WWC1, ETV4, NSG1, RSRP1, PRPF8, TJP2, IRS2, TSPAN17, MED16, FOLR3, CA11, CEP83, LDHA, CD44, CUL9, SMAD6, FST, DHX16, TRRAP, ZFC3H1, PAIP2B, CLUH, TCOF1, EHMT1, ZNF277, GJB5, TLN1, SON, USP19, CCDC74B, MTHFD1, GAS6, HAUS5, ZNF608, PRELID3B, LONRF3, ERAL1, SNTB1, HERC2, GRK4, CTPS1, IHH, CBFB, PCIF1, RCN1, ERN2, CYFIP1, SOX15, SRCAP, SNAPC4, CMTM8, JADE2, RASAL1, CLEC4E, PROSER2, CCDC171, POLR2D, IGDCC4, RNF216, PTCH1, MAST4, TJP1, LARP1, GPX3, POC1A, AJUBA, ADAMTS15, FABP5, GPM6B, GSTA2, CSTB, AKAP8L, IQCH, AKR1B1, KMT2B, MYH9, KDELR3, PLEKHG3, CARD11, PRRC2C, MYBL2, PRRG1, TBX3, SLC31A2, TYRO3, REN, RIPOR2, XDH, TMED7, ALDH3B1, TIMP2, USP20, CD63, IPO9, B3GALNT1, COL15A1, ARHGEF17, NRDE2, MATN4, NPL, ARHGEF25, DNAJC21, ARID4A, KDM2A, CORO2B, CGREF1, IL1R1, ATRNL1, CSF1, RPL19, F3, EML4, HDAC7, RBM5, ALDH1A3, RHBDL2, CKB, EHMT2, ABTB1, DHRS4, CFAP70, MSX1, ARID1A, NOTCH3, PLOD3, MYBBP1A, HEBP2, SEC11A, KALRN, VPS13B, DHX8, ZC3H7B, MNT, RERE, ARHGEF3, SDF2L1, RNASE12, SLC13A5, SPARCL1, DZIP1, MYC, CTR9, P2RX2, GRP, CDK7, DOCK9, NFKB1, EHD2, ZNF592, CLEC3B, MIDEAS, CFAP52

Column: 12864_2018_4982_MOESM1_ESM.xlsx-Table_2_DET_S3_vs_S1-Unnamed_2
Genes (34): TF, CKB, CFAP52, RIPOR2, NSG1, RNF216, ARID4A, EHMT2, PTCD1, SEC11A, SLC60A1, TSPAN17, CTPS1, PTGER1, ARHGEF25, RBM5, HOXB8, PAN2, SOX9, XDH, CEP83, SCD, GSTA1, IGFBP3, CFAP70, AJUBA, MYBL2, PI3, TANGO6, ZNF365, PLA2G10, JADE2, KDM2A, POC1A

Column: 12864_2018_4982_MOESM1_ESM.xlsx-Table_2_DET_S3_vs_S1-Unnamed_6
Genes (246): TCOF1, ALDH1A3, MNT, NUCLEOLIN, EHMT2, PTCH1, CSDC2, LRP1, SMIM14, RNF216, SMARCA2, PROSER2, DOCK9, SNX24, ZNF592, RNASE12, LONRF3, LGALS4, ZC3H7B, HDAC7, CCDC74B, LYZ, LIX1, HLA-E, ZNF274, ITPR3, PEG10, IPO9, KIF20B, GART, AJUBA, MBOAT2, WNK4, JAK3, SON, PLA2G10, PTPN13, EHMT1, RSRP1, RIPOR2, HEBP2, CD63, MYBL2, F3, JADE2, MTHFD1, AKR1B1, ETV4, IGDCC4, NRDE2, P2RX2, LARP1, WWC1, MYH9, HOMER2, NPL, TBC1D2B, CD44, MAST4, CFAP70, HOXB8, ZFC3H1, SPARCL1, CBFB, ANKS6, SPRY4, DNAJC21, CSF1, RALB, B3GALNT1, FOLR3, RCN1, CCDC171, SPATA18, KIFC3, IRS2, VPS53, CLEC4E, GRK4, GIGYF1, PLOD3, RAI1, CMTM8, FBXO31, GSTA2, SDF4, TYRO3, A4GALT, PCIF1, KDM2A, NFKB2, TLN1, NSG1, AMOTL2, PI3, KLC1, CKB, DCAF1, ZNF608, PRELID3B, NFKB1, ZNF408, IQCH, FST, UAP1L1, MED16, DDX51, DNAJC13, ABTB1, ARHGEF17, ABCF3, FBN1, FAM161A, PLTP, VPS13B, ENPP5, CCNB1, ACSM3, TLE3, RHBDL2, USP19, PLEKHG3, CTR9, MSX1, IL1R1, CGREF1, PPP1R13B, SMAD6, ZNF365, ANKRD26, POLRMT, EHD2, SEC11A, ASXL1, PTCD1, TANGO6, HAUS5, MYBBP1A, TNRC18, SOX10, PRRC2C, ALS2CL, CFAP52, GPM6B, RASAL1, SNAPC4, SLC13A5, TJP1, DHX8, CYFIP1, COL15A1, PRRG1, SAA1, RPL19, RIPK4, DZIP1, SRCAP, CDK7, TNFRSF18, NOP2, PAIP2B, MAP3K15, MYC, ZNF277, TRRAP, ATP7A, MAN2C1, MATN4, TSPAN17, POLR2D, EML4, LAMA2, KMT2B, ARHGEF25, SCD, TJP2, KGD4, ARHGEF3, REN, USP20, ALDH3B1, ETV5, RERE, TBX3, POC1A, NEURL1B, GJB5, KALRN, IGFBP3, PAN2, EZH1, CEP83, TIMP2, SLC31A2, CLEC3B, PRPF8, ERAL1, SCN9A, NOTCH3, GPX3, HERC2, FABP5, DHX16, PUM1, CORO2B, CSTB, SOX15, PEBP4, EPS8L1, RABAC1, PTGER1, SDF2L1, GAS6, CARD11, MIDEAS, LDHA, FAM174B, GRP, CUL9, ADAMTS15, CA11, AKAP8L, RCC1L, ALPK3, ERN2, CRABP1, SLC60A1, KDR, SNTB1, RBM5, CLUH, IHH, ARID1A, VAMP3, CTPS1, ARID4A, SF3B3, XDH, SMKR1, ATRNL1, DHRS4, ARHGDIB, TMED7, TMT1A, KDELR3, CPSF1
